Paper: PMC13506623
Source: Rummagene, which extracts columns of genes from supplementary tables. Genes are given as human symbols even where the study used another organism, and not in the table's order.

Column: 12035_2026_6133_MOESM10_ESM.xlsx-Upregulated_genes-Table_10_SynGO_analysis_of_significant_genes_after_Fisher_s_method_meta-analysis_of_mouse_RNA-seq_datasets_adj_p-value_0_01
Genes (188): EFNB3, BRSK1, BDNF, DCLK1, PCDH8, ADCY1, RPS2, SPTBN2, SYT12, GRIN2A, WASF3, BCAS1, FZD4, SYNE1, CPNE6, NOTCH2, ATP6V0C, ROBO2, PENK, RPS15, GNAS, PRRT2, PRKCG, IGSF9, CPNE7, SRCIN1, WIPF3, STX3, ACTN1, SYP, TMEM108, CACNB2, WWC1, LRRC7, WFS1, ATP1A3, ADGRB2, AGAP2, NPTXR, GPC1, PLEKHA5, ADGRB1, NECAB2, SYNDIG1, DOCK10, PLAT, RASGRF1, TAMALIN, UNC13A, NCKAP1, HIP1R, TANC1, SLC6A11, KCNJ4, OPRD1, DGKI, HOMER1, SHANK1, ADRA2C, CFL1, NEFL, SPARC, EIF4G1, EFNB1, ATP2B3, KCNQ2, PSD, GRP, CTSD, ITPKA, HPCA, RGS4, SEMA7A, RPL7A, CALY, GABBR2, DNM1, PLK2, THY1, DAGLA, KCNK1, SNPH, NUMBL, MAP1A, GRM2, CACNA1H, SST, NECTIN1, KCNAB2, CHRNB4, SLC6A9, KCNC3, ERC2, PCDH7, SLC8A2, CAMKV, WNK1, ATP6V1G2, RHOB, CALM3, UBA52, PIP5K1C, SCG2, RIMBP2, DLGAP3, AGAP1, SEPTIN5, CNIH2, TNR, AGAP3, ZDHHC8, PACSIN2, MAPK3, HIP1, GIT1, CDK5R2, KALRN, RAB3A, IQSEC3, C1QL2, HAP1, PTK2B, NRXN2, NCDN, LINGO1, KIF17, GABRA5, AP2M1, SNAP25, RAB8B, NRGN, NLGN2, IQSEC2, SIPA1L3, NPTX2, TBC1D2, SORCS3, APOE, DDN, GAPDH, ARHGAP39, STXBP5L, ATP2B2, SIPA1L1, ACTB, DRD1, KCNJ6, LRRC4B, BRINP1, FAM107A, PFN1, PDYN, MINK1, PTPRS, ABL2, PRKCA, SPARCL1, EHD1, PTPRN, ABR, HTR4, ATP2B1, RTN4R, EEF1A2, PRKAR1B, ARC, EPB41L1, RPL18A, INSYN1, C1QA, YWHAG, EZR, DOC2B, APP, CPLX2, SLC17A7, DLGAP2, VGF, PPP1R9A, PPP1R9B, SORT1, SNCB, TUBB2B, NPY, DLG4, PLEKHG5, ACAN, GSG1L

Column: 12035_2026_6133_MOESM10_ESM.xlsx-Downregulated_genes-Table_10_SynGO_analysis_of_significant_genes_after_Fisher_s_method_meta-analysis_of_mouse_RNA-seq_datasets_adj_p-value_0_01
Genes (120): RBMX, ATP8A1, ATP6V1A, NEGR1, RAB1A, FRRS1L, SLC6A7, GNG13, NPTN, CACNA1E, RAB4A, GNB4, NSF, ARL8B, SEMA4D, RPL35A, EPHA4, FCHO2, GAP43, PTEN, DDN, SYN2, SPARCL1, MAL2, ERBIN, SNCA, RPL3, SUMO2, MAPK3, PPP3CA, SIRT2, CPNE4, AP1G2, PTN, EIF5, MYO5B, RAB26, IGSF8, PTPRD, OGT, RPS20, GNG3, ABI2, RPS27A, RAB3A, DGKE, KIF1B, PJA2, SLC24A2, OPCML, PRKCD, SEPTIN4, RPH3A, LIN7C, ADD2, CHRM2, NOS1, PPP3R1, GUCY1A1, PAFAH1B1, DOC2A, RPL4, LZTS1, PLXNA4, KCNC2, GRM1, KCTD12, CLSTN2, SCG2, PCDH10, EPB41L3, DCLK1, CADM4, SEMA4F, SH3GL3, MAPK1, CHMP2B, GRIA2, HNRNPA2B1, GNAI2, RPL32, KCNQ3, NR3C2, UNC13C, PLPPR4, NR3C1, RAC3, KIF5C, CAMK2D, SYT4, RAPGEF4, SFPQ, ITPR1, ATP2B4, CLASP2, RAB18, RGS7BP, HNRNPH1, GLRA2, RPS7, GPM6A, RPL13, CADM2, MCTP1, PRICKLE2, WIPF3, CALM2, MAP2, QKI, CACNG5, SCRN1, RAB14, SLC1A2, RHEB, PPP3CB, FXYD6, CSPG5, OTOF, RPS4X, ADCY1
